Gene lists read by software from the paper's tables and supplementary files (Rummagene). Names were converted to human gene symbols, whatever the organism studied; row order is not kept.

Genes (10): BAX, DEPDC1B, DLD, FAS, FTH1, PARN, PLAU, PPP2R2C, SSX2IP, UBE2N
Column: 42003_2026_9518_MOESM4_ESM.xlsx-Figure_4B-Unnamed_0

Paper: PMC12905121
